Paper: PMC5940770 (part 46 of 49)
Gene lists read by software from the paper's tables and supplementary files (Rummagene). Names were converted to human gene symbols, whatever the organism studied; row order is not kept.

Column: 41598_2018_25357_MOESM4_ESM.xlsx-Pathway_database-Unnamed_1239
Caption: we queried the induced DE genes in the MSigDB database32. Nine of the top 1**5**  Supplementary table 5
Genes (11): TLR6 NDUFA1 SLC31A1 CAVIN1 ZNF45 NPHS2 TFAM RPL6 TAF11 PTPRC TBXA2R

Column: 41598_2018_25357_MOESM4_ESM.xlsx-Pathway_database-Unnamed_1240
Caption: we queried the induced DE genes in the MSigDB database32. Nine of the top 1**5**  Supplementary table 5
Genes (11): TFB2M TM4SF1 PTPRD TCIRG1 ZNF593 RPN1 NDUFA11 TAF12 NPLOC4 SLC31A2 PVR

Column: 41598_2018_25357_MOESM4_ESM.xlsx-Pathway_database-Unnamed_1241
Caption: we queried the induced DE genes in the MSigDB database32. Nine of the top 1**5**  Supplementary table 5
Genes (11): NDUFA13 TAF13 TEK TFRC RPN2 PXMP4 NPR2 SLC33A1 PTPRF TM4SF4 ZNF638

Column: 41598_2018_25357_MOESM4_ESM.xlsx-Pathway_database-Unnamed_1242
Caption: we queried the induced DE genes in the MSigDB database32. Nine of the top 1**5**  Supplementary table 5
Genes (11): TM4SF5 TFRC PTPRG ZNF74 TGOLN2 QSOX1 NDUFA2 TAF2 SLC34A1 RPS14 NPTN

Column: 41598_2018_25357_MOESM4_ESM.xlsx-Pathway_database-Unnamed_1243
Caption: we queried the induced DE genes in the MSigDB database32. Nine of the top 1**5**  Supplementary table 5
Genes (11): RAB11FIP5 THG1L COXFA4 TM7SF2 TGFBR1 RPS6KA4 NPY1R PTPRJ TAF3 ZNF76 SLC34A2

Column: 41598_2018_25357_MOESM4_ESM.xlsx-Pathway_database-Unnamed_1244
Caption: we queried the induced DE genes in the MSigDB database32. Nine of the top 1**5**  Supplementary table 5
Genes (11): TGFBR2 PTPRT NPY2R ZNHIT3 TM9SF1 RPS6KA5 SLC34A3 TAF4 RAB13 NDUFA6 THY1

Column: 41598_2018_25357_MOESM4_ESM.xlsx-Pathway_database-Unnamed_1245
Caption: we queried the induced DE genes in the MSigDB database32. Nine of the top 1**5**  Supplementary table 5
Genes (11): TAF5 SLC35A1 NPY5R PTPRU TIAL1 TGFBR3 TM9SF2 RREB1 NDUFA8 ZRANB2 RAB14

Column: 41598_2018_25357_MOESM4_ESM.xlsx-Pathway_database-Unnamed_1246
Caption: we queried the induced DE genes in the MSigDB database32. Nine of the top 1**5**  Supplementary table 5
Genes (9): TIMM10 NDUFA9 TMBIM6 TAF6 RAB26 RRN3 SLC38A3 TGM1 PWP2

Column: 41598_2018_25357_MOESM4_ESM.xlsx-Pathway_database-Unnamed_1247
Caption: we queried the induced DE genes in the MSigDB database32. Nine of the top 1**5**  Supplementary table 5
Genes (10): SLC39A2 PXN RRP9 TMED10 TAF6L TIMM13 NDUFAB1 NRAP RAB35 THBD

Column: 41598_2018_25357_MOESM4_ESM.xlsx-Pathway_database-Unnamed_1248
Caption: we queried the induced DE genes in the MSigDB database32. Nine of the top 1**5**  Supplementary table 5
Genes (10): TAF7 TMED2 NDUFB6 NRBP1 RAE1 PYCARD THY1 SLC3A1 RSF1 TIMM17A

Column: 41598_2018_25357_MOESM4_ESM.xlsx-Pathway_database-Unnamed_1249
Caption: we queried the induced DE genes in the MSigDB database32. Nine of the top 1**5**  Supplementary table 5
Genes (10): RUNX1 TIMM17B TMEM11 RAF1 TIE1 NRM TAF8 NDUFB8 SLC40A1 PYDC1

Column: 41598_2018_25357_MOESM4_ESM.xlsx-Pathway_database-Unnamed_1250
Caption: we queried the induced DE genes in the MSigDB database32. Nine of the top 1**5**  Supplementary table 5
Genes (10): NDUFC2 SLC43A1 TIMM23 RUNX3 PYY TIMM17A TAF9 CEMIP2 RAMP1 NRSN1

Column: 41598_2018_25357_MOESM4_ESM.xlsx-Pathway_database-Unnamed_1251
Caption: we queried the induced DE genes in the MSigDB database32. Nine of the top 1**5**  Supplementary table 5
Genes (10): RUVBL1 NRSN2 TAL1 QRFP NDC1 SLC46A1 RAMP2 TIMM17B TIMM44 NDUFS1

Column: 41598_2018_25357_MOESM4_ESM.xlsx-Pathway_database-Unnamed_1252
Caption: we queried the induced DE genes in the MSigDB database32. Nine of the top 1**5**  Supplementary table 5
Genes (10): NDUFS2 TLR1 RUVBL2 RXYLT1 QRFPR TARBP1 NRXN1 SLC4A1 TIMM50 RAMP3

Column: 41598_2018_25357_MOESM4_ESM.xlsx-Pathway_database-Unnamed_1253
Caption: we queried the induced DE genes in the MSigDB database32. Nine of the top 1**5**  Supplementary table 5
Genes (10): RXRA TLR2 SLC4A11 NDUFS3 NRXN3 TMEM59L TARBP2 RAB6C RANBP2 TIMM8B

Column: 41598_2018_25357_MOESM4_ESM.xlsx-Pathway_database-Unnamed_1254
Caption: we queried the induced DE genes in the MSigDB database32. Nine of the top 1**5**  Supplementary table 5
Genes (10): RAC1 RANGAP1 SLC4A3 NDUFS4 TIMM9 TMPRSS11D NTNG1 TARDBP RYBP TLR3

Column: 41598_2018_25357_MOESM4_ESM.xlsx-Pathway_database-Unnamed_1255
Caption: we queried the induced DE genes in the MSigDB database32. Nine of the top 1**5**  Supplementary table 5
Genes (10): TBP NDUFS5 RAC2 TLR4 RARRES1 NTNG2 TMPRSS11E S100A11 SLC4A4 TIMMDC1

Column: 41598_2018_25357_MOESM4_ESM.xlsx-Pathway_database-Unnamed_1256
Caption: we queried the induced DE genes in the MSigDB database32. Nine of the top 1**5**  Supplementary table 5
Genes (10): NTRK1 TLR4 FYRD1 TMPRSS2 SAE1 NDUFS7 TLR6 RASSF9 SLC5A1 RAD1

Column: 41598_2018_25357_MOESM4_ESM.xlsx-Pathway_database-Unnamed_1257
Caption: we queried the induced DE genes in the MSigDB database32. Nine of the top 1**5**  Supplementary table 5
Genes (10): RAD17 SLC5A3 NDUFS8 TMPRSS6 TM7SF2 NTRK2 TBX1 TM4SF1 RCE1 SAP18

Column: 41598_2018_25357_MOESM4_ESM.xlsx-Pathway_database-Unnamed_1258
Caption: we queried the induced DE genes in the MSigDB database32. Nine of the top 1**5**  Supplementary table 5
Genes (9): NTRK3 TNFRSF10C TM4SF4 TM9SF2 RAD9A SLC5A6 RDH8 TBX3 NDUFV1

Column: 41598_2018_25357_MOESM4_ESM.xlsx-Pathway_database-Unnamed_1259
Caption: we queried the induced DE genes in the MSigDB database32. Nine of the top 1**5**  Supplementary table 5
Genes (10): TMBIM6 RALA RER1 NTSR1 SLC5A7 SARS2 NEB TM4SF5 TBX5 TNFRSF13B

Column: 41598_2018_25357_MOESM4_ESM.xlsx-Pathway_database-Unnamed_1260
Caption: we queried the induced DE genes in the MSigDB database32. Nine of the top 1**5**  Supplementary table 5
Genes (10): RALB TCEAL1 TM7SF2 TMED10 RETSAT NECAB3 SBF1 SLC6A2 TNFRSF17 NTSR2

Column: 41598_2018_25357_MOESM4_ESM.xlsx-Pathway_database-Unnamed_1261
Caption: we queried the induced DE genes in the MSigDB database32. Nine of the top 1**5**  Supplementary table 5
Genes (10): TMED2 RGMB TCERG1 TNFRSF1A SCAF11 RALBP1 NUCB2 SLC6A20 NECAP2 TM9SF1

Column: 41598_2018_25357_MOESM4_ESM.xlsx-Pathway_database-Unnamed_1262
Caption: we queried the induced DE genes in the MSigDB database32. Nine of the top 1**5**  Supplementary table 5
Genes (10): SLC6A3 NUMB TM9SF2 TMED5 RAMP1 NEDD9 TNFRSF25 TCF25 SCAP RGR

Column: 41598_2018_25357_MOESM4_ESM.xlsx-Pathway_database-Unnamed_1263
Caption: we queried the induced DE genes in the MSigDB database32. Nine of the top 1**5**  Supplementary table 5
Genes (10): SCG5 NUP107 TMBIM6 RAN TCF4 RGS19 SLC6A4 TMED9 TNFRSF4 NEFL

Column: 41598_2018_25357_MOESM4_ESM.xlsx-Pathway_database-Unnamed_1264
Caption: we queried the induced DE genes in the MSigDB database32. Nine of the top 1**5**  Supplementary table 5
Genes (10): TMED10 TCFL5 TMEM117 SLC6A7 RANBP1 TNFRSF9 SCRT1 NEK1 NUP133 RHAG

Column: 41598_2018_25357_MOESM4_ESM.xlsx-Pathway_database-Unnamed_1265
Caption: we queried the induced DE genes in the MSigDB database32. Nine of the top 1**5**  Supplementary table 5
Genes (10): TMED2 RHBDL1 NEK2 NUP153 TCOF1 SLC6A9 TNFSF10 TMEM126A SDF2 RANGAP1

Column: 41598_2018_25357_MOESM4_ESM.xlsx-Pathway_database-Unnamed_1266
Caption: we queried the induced DE genes in the MSigDB database32. Nine of the top 1**5**  Supplementary table 5
Genes (10): SELENOS RHBG TMEM143 SLC7A1 TMEM11 NUP160 TDG TNFSF12 RAP1A NEK6

Column: 41598_2018_25357_MOESM4_ESM.xlsx-Pathway_database-Unnamed_1267
Caption: we queried the induced DE genes in the MSigDB database32. Nine of the top 1**5**  Supplementary table 5
Genes (10): SENP7 TMEM168 CEMIP2 TEP1 TNFSF15 RHCE NEU2 NUP214 SLC7A2 RAP1GAP

Column: 41598_2018_25357_MOESM4_ESM.xlsx-Pathway_database-Unnamed_1268
Caption: we queried the induced DE genes in the MSigDB database32. Nine of the top 1**5**  Supplementary table 5
Genes (10): RAP2A TERF1 NDC1 TNFSF4 TMEM186 NUP50 NEU4 RHCG SEPHS1 SLC7A6

Column: 41598_2018_25357_MOESM4_ESM.xlsx-Pathway_database-Unnamed_1269
Caption: we queried the induced DE genes in the MSigDB database32. Nine of the top 1**5**  Supplementary table 5
Genes (10): TNFSF8 TMEM187 TERF2 SEPSECS RXYLT1 NUP54 NF1 SLC7A7 RHD RAP2B

Column: 41598_2018_25357_MOESM4_ESM.xlsx-Pathway_database-Unnamed_1270
Caption: we queried the induced DE genes in the MSigDB database32. Nine of the top 1**5**  Supplementary table 5
Genes (10): TERF2IP NUP62 RAPGEF1 TMEM59L RHO SERP1 TOMM22 NF2 SLC35G2 SLC7A8

Column: 41598_2018_25357_MOESM4_ESM.xlsx-Pathway_database-Unnamed_1271
Caption: we queried the induced DE genes in the MSigDB database32. Nine of the top 1**5**  Supplementary table 5
Genes (10): RHOT1 TMPRSS11D SET NUP85 RAPGEF4 TOMM34 NFATC1 TERT SLC7A9 TMEM43

Column: 41598_2018_25357_MOESM4_ESM.xlsx-Pathway_database-Unnamed_1272
Caption: we queried the induced DE genes in the MSigDB database32. Nine of the top 1**5**  Supplementary table 5
Genes (10): TMEM50A TPBG NUP88 RHOT2 RAPGEFL1 TMPRSS11E TESC SETMAR NFATC2 SLC8A1

Column: 41598_2018_25357_MOESM4_ESM.xlsx-Pathway_database-Unnamed_1273
Caption: we queried the induced DE genes in the MSigDB database32. Nine of the top 1**5**  Supplementary table 5
Genes (10): SETX TMEM50B NHERF2 NUP98 TMPRSS2 TPO RARB RND1 TESK2 NFKB1

Column: 41598_2018_25357_MOESM4_ESM.xlsx-Pathway_database-Unnamed_1274
Caption: we queried the induced DE genes in the MSigDB database32. Nine of the top 1**5**  Supplementary table 5
Genes (10): TFAP2A NFKB2 TMPRSS6 TPR RNF139 RASAL2 TMEM98 NUTF2 SLCO1B1 SF1

Column: 41598_2018_25357_MOESM4_ESM.xlsx-Pathway_database-Unnamed_1275
Caption: we queried the induced DE genes in the MSigDB database32. Nine of the top 1**5**  Supplementary table 5
Genes (10): NXT1 SF3A1 TFIP11 TPRA1 NFKBIA SLCO1B3 TNFRSF10C RNF144B TMPRSS3 RASD1

Column: 41598_2018_25357_MOESM4_ESM.xlsx-Pathway_database-Unnamed_1276
Caption: we queried the induced DE genes in the MSigDB database32. Nine of the top 1**5**  Supplementary table 5
Genes (10): SF3A2 TGIF2 RASGRP1 SLCO2A1 TMTC2 ROBO1 NFKBIE OAS2 TPSG1 TNFRSF13B

Column: 41598_2018_25357_MOESM4_ESM.xlsx-Pathway_database-Unnamed_1277
Caption: we queried the induced DE genes in the MSigDB database32. Nine of the top 1**5**  Supplementary table 5
Genes (10): ROBO4 NFS1 THAP2 TNFRSF17 RASGRP4 TPTE TMX1 SLMAP OCA2 SF3A3

Column: 41598_2018_25357_MOESM4_ESM.xlsx-Pathway_database-Unnamed_1278
Caption: we queried the induced DE genes in the MSigDB database32. Nine of the top 1**5**  Supplementary table 5
Genes (10): OCLN TNFRSF1A THOC1 NGLY1 RASL10A SMPD2 SF3B2 ROM1 TRAM1 TNFSF12

Column: 41598_2018_25357_MOESM4_ESM.xlsx-Pathway_database-Unnamed_1279
Caption: we queried the induced DE genes in the MSigDB database32. Nine of the top 1**5**  Supplementary table 5
Genes (10): TNNC1 THRAP3 TNFRSF25 RASSF1 OGDH ROR1 NIN SF3B3 SNAP23 TRAPPC10

Column: 41598_2018_25357_MOESM4_ESM.xlsx-Pathway_database-Unnamed_1280
Caption: we queried the induced DE genes in the MSigDB database32. Nine of the top 1**5**  Supplementary table 5
Genes (10): ROR2 TNFRSF4 TRAT1 TNNI3 NIPSNAP1 THRB SF3B4 OLR1 RBFOX2 SNAP29

Column: 41598_2018_25357_MOESM4_ESM.xlsx-Pathway_database-Unnamed_1281
Caption: we queried the induced DE genes in the MSigDB database32. Nine of the top 1**5**  Supplementary table 5
Genes (10): NLRC3 TNFRSF9 OPA1 THYN1 SFPQ TNNT2 TRDN ROS1 SNTB1 RBPJL

Column: 41598_2018_25357_MOESM4_ESM.xlsx-Pathway_database-Unnamed_1282
Caption: we queried the induced DE genes in the MSigDB database32. Nine of the top 1**5**  Supplementary table 5
Genes (10): TIMELESS TOM1 RCAN1 TNFSF10 RPN1 OPCML SFSWAP TRHDE SNTB2 NLRP12

Column: 41598_2018_25357_MOESM4_ESM.xlsx-Pathway_database-Unnamed_1283
Caption: we queried the induced DE genes in the MSigDB database32. Nine of the top 1**5**  Supplementary table 5
Genes (10): SGK1 RCVRN TIMM50 OPN1LW TNFSF12 NLRP2 TRHR TOM1L1 SNTG1 RPN2

Column: 41598_2018_25357_MOESM4_ESM.xlsx-Pathway_database-Unnamed_1284
Caption: we queried the induced DE genes in the MSigDB database32. Nine of the top 1**5**  Supplementary table 5
Genes (10): TIPIN OPN1MW SNTG2 NLRP3 REL TRIM27 TOMM22 TNFSF15 SGK3 RRH

Column: 41598_2018_25357_MOESM4_ESM.xlsx-Pathway_database-Unnamed_1285
Caption: we queried the induced DE genes in the MSigDB database32. Nine of the top 1**5**  Supplementary table 5
Genes (10): TOMM34 SHOX OPN1SW RTN1 TLE1 TNFSF4 TRIP6 RELA SOD1 NLRP5

Column: 41598_2018_25357_MOESM4_ESM.xlsx-Pathway_database-Unnamed_1286
Caption: we queried the induced DE genes in the MSigDB database32. Nine of the top 1**5**  Supplementary table 5
Genes (10): OPN3 TLE2 TRO NME1 REN TNFSF8 TOP2A SIAH1 RTN4 SORBS1

Column: 41598_2018_25357_MOESM4_ESM.xlsx-Pathway_database-Unnamed_1287
Caption: we queried the induced DE genes in the MSigDB database32. Nine of the top 1**5**  Supplementary table 5
Genes (10): TOP2B TRPA1 RTN4RL1 TOMM22 TLE3 REPS2 OPN4 SIAH2 SORBS3 NME4

Column: 41598_2018_25357_MOESM4_ESM.xlsx-Pathway_database-Unnamed_1288
Caption: we queried the induced DE genes in the MSigDB database32. Nine of the top 1**5**  Supplementary table 5
Genes (10): TRPC1 TOMM34 RET SIK1 OPRD1 SORL1 NMI RTN4RL2 TLK1 TOR1A

Column: 41598_2018_25357_MOESM4_ESM.xlsx-Pathway_database-Unnamed_1289
Caption: we queried the induced DE genes in the MSigDB database32. Nine of the top 1**5**  Supplementary table 5
Genes (10): RXFP3 RGMB TLK2 TRPC3 NNT TP53 SIK2 SPAM1 OPRK1 TPBG

Column: 41598_2018_25357_MOESM4_ESM.xlsx-Pathway_database-Unnamed_1290
Caption: we queried the induced DE genes in the MSigDB database32. Nine of the top 1**5**  Supplementary table 5
Genes (10): TMBIM6 SPN RYK NOD1 TP53AIP1 TPO RGN TRPC5 SIK3 OPRL1

Column: 41598_2018_25357_MOESM4_ESM.xlsx-Pathway_database-Unnamed_1291
Caption: we queried the induced DE genes in the MSigDB database32. Nine of the top 1**5**  Supplementary table 5
Genes (10): SIN3A TPR OPRM1 SRCIN1 NDC1 TPD52 NOD2 RYR1 TRPM1 RGR

Column: 41598_2018_25357_MOESM4_ESM.xlsx-Pathway_database-Unnamed_1292
Caption: we queried the induced DE genes in the MSigDB database32. Nine of the top 1**5**  Supplementary table 5
Genes (10): OR10J1 SIRT1 TPRA1 NOL3 RGS1 TRPM2 TMPO SSH1 TPD52L1 S1PR3

Column: 41598_2018_25357_MOESM4_ESM.xlsx-Pathway_database-Unnamed_1293
Caption: we queried the induced DE genes in the MSigDB database32. Nine of the top 1**5**  Supplementary table 5
Genes (10): TRPM5 TPSG1 S1PR4 OR1D2 RGS11 SSPN TNFAIP3 SIRT2 TPM1 NOLC1

Column: 41598_2018_25357_MOESM4_ESM.xlsx-Pathway_database-Unnamed_1294
Caption: we queried the induced DE genes in the MSigDB database32. Nine of the top 1**5**  Supplementary table 5
Genes (10): SIRT3 TPTE TNPO1 RGS12 TPM2 SBF1 OR1D4 SSTR1 TRPV1 NOS2

Column: 41598_2018_25357_MOESM4_ESM.xlsx-Pathway_database-Unnamed_1295
Caption: we queried the induced DE genes in the MSigDB database32. Nine of the top 1**5**  Supplementary table 5
Genes (10): TRAM1 SSTR2 OR1E2 NOS3 SIRT4 TPM3 SCARB2 RGS14 TRPV2 TNPO2

Column: 41598_2018_25357_MOESM4_ESM.xlsx-Pathway_database-Unnamed_1296
Caption: we queried the induced DE genes in the MSigDB database32. Nine of the top 1**5**  Supplementary table 5
Genes (10): SIRT5 RGS16 SCARF1 TPM4 TRPV5 NOSIP OR3A2 TRAPPC10 TOB2 SSTR3

Column: 41598_2018_25357_MOESM4_ESM.xlsx-Pathway_database-Unnamed_1297
Caption: we queried the induced DE genes in the MSigDB database32. Nine of the top 1**5**  Supplementary table 5
Genes (10): RGS19 OR52A1 SSTR4 NPC1 TRAT1 TPP1 SCN2B TRPV6 SIRT6 TOP1

Column: 41598_2018_25357_MOESM4_ESM.xlsx-Pathway_database-Unnamed_1298
Caption: we queried the induced DE genes in the MSigDB database32. Nine of the top 1**5**  Supplementary table 5
Genes (10): TOP2A TRDN ORAI1 NPC2 TPPP SKIL TSHR RGS2 SSTR5 SCN4B

Column: 41598_2018_25357_MOESM4_ESM.xlsx-Pathway_database-Unnamed_1299
Caption: we queried the induced DE genes in the MSigDB database32. Nine of the top 1**5**  Supplementary table 5
Genes (10): ST14 RGS20 TREH TSPAN1 TOP2B NPEPPS ORMDL1 SLA2 SCN8A TPRKB

Column: 41598_2018_25357_MOESM4_ESM.xlsx-Pathway_database-Unnamed_1300
Caption: we queried the induced DE genes in the MSigDB database32. Nine of the top 1**5**  Supplementary table 5
Genes (10): OSMR ST3GAL5 SLBP TSPAN12 RGS3 SCNN1G TOP3A TPST2 NPLOC4 TRHDE

Column: 41598_2018_25357_MOESM4_ESM.xlsx-Pathway_database-Unnamed_1301
Caption: we queried the induced DE genes in the MSigDB database32. Nine of the top 1**5**  Supplementary table 5
Genes (10): STAB1 NPM1 SLC2A4RG SCTR TOP3B RGS4 TPT1 TSPAN13 TRHR SLC51A

Column: 41598_2018_25357_MOESM4_ESM.xlsx-Pathway_database-Unnamed_1302
Caption: we queried the induced DE genes in the MSigDB database32. Nine of the top 1**5**  Supplementary table 5
Genes (10): SLC35A1 TSPAN15 NPM2 STAB2 TRIM27 TOPBP1 SCUBE1 RGS5 TRAK1 SLC51B

Column: 41598_2018_25357_MOESM4_ESM.xlsx-Pathway_database-Unnamed_1303
Caption: we queried the induced DE genes in the MSigDB database32. Nine of the top 1**5**  Supplementary table 5
Genes (10): TRAM1 TOPORS SDC1 RGS9 STBD1 TRIP6 TSPAN16 OSTC NQO1 SLU7

Column: 41598_2018_25357_MOESM4_ESM.xlsx-Pathway_database-Unnamed_1304
Caption: we queried the induced DE genes in the MSigDB database32. Nine of the top 1**5**  Supplementary table 5
Genes (10): SMAD2 SDCBP RHBDL1 TRO NR0B1 OTOF TSPAN2 TRAPPC4 STEAP1 TP53

Column: 41598_2018_25357_MOESM4_ESM.xlsx-Pathway_database-Unnamed_1305
Caption: we queried the induced DE genes in the MSigDB database32. Nine of the top 1**5**  Supplementary table 5
Genes (10): TRIAP1 OXA1L RHEB STEAP2 SDHA TRPA1 TSPAN3 NR1H2 TP53BP1 SMAD3

Column: 41598_2018_25357_MOESM4_ESM.xlsx-Pathway_database-Unnamed_1306
Caption: we queried the induced DE genes in the MSigDB database32. Nine of the top 1**5**  Supplementary table 5
Genes (10): NR3C1 TSPAN31 SDHC TP53RK RHO OXGR1 TRPC1 SMAD4 TRIM23 STEAP4

Column: 41598_2018_25357_MOESM4_ESM.xlsx-Pathway_database-Unnamed_1307
Caption: we queried the induced DE genes in the MSigDB database32. Nine of the top 1**5**  Supplementary table 5
Genes (10): NRDC OXTR SMARCA1 TRPC3 RHOA STIM1 SEC22A TRMU TSPAN4 TP63

Column: 41598_2018_25357_MOESM4_ESM.xlsx-Pathway_database-Unnamed_1308
Caption: we queried the induced DE genes in the MSigDB database32. Nine of the top 1**5**  Supplementary table 5
Genes (10): P2RX1 TRPC5 SMARCA2 SEC22C STOM TRNT1 TSPAN7 RHOB TPR NRP1

Column: 41598_2018_25357_MOESM4_ESM.xlsx-Pathway_database-Unnamed_1309
Caption: we queried the induced DE genes in the MSigDB database32. Nine of the top 1**5**  Supplementary table 5
Genes (10): NRSN1 STS TPRKB SEC62 RHOC TSPAN9 P2RX3 SMARCA5 TRPM1 TRPC4

Column: 41598_2018_25357_MOESM4_ESM.xlsx-Pathway_database-Unnamed_1310
Caption: we queried the induced DE genes in the MSigDB database32. Nine of the top 1**5**  Supplementary table 5
Genes (10): RHOD TRPC4AP TTYH1 NRSN2 SECTM1 P2RX4 STX12 TPX2 SMARCAD1 TRPM2

Column: 41598_2018_25357_MOESM4_ESM.xlsx-Pathway_database-Unnamed_1311
Caption: we queried the induced DE genes in the MSigDB database32. Nine of the top 1**5**  Supplementary table 5
Genes (10): STX1B TYRO3 NSDHL SMARCAL1 P2RX5 SELL TSC1 TRA2A RHOG TRPM5

Column: 41598_2018_25357_MOESM4_ESM.xlsx-Pathway_database-Unnamed_1312
Caption: we queried the induced DE genes in the MSigDB database32. Nine of the top 1**5**  Supplementary table 5
Genes (10): P2RX6 TRPV1 RHOH NSMAF TSC2 SELP TRA2B TYROBP SMARCB1 STX2

Column: 41598_2018_25357_MOESM4_ESM.xlsx-Pathway_database-Unnamed_1313
Caption: we queried the induced DE genes in the MSigDB database32. Nine of the top 1**5**  Supplementary table 5
Genes (10): NSUN2 STX3 P2RX7 TRPV2 SELPLG TSFM SMARCC1 UPK1A RIC8B TRAF4

Column: 41598_2018_25357_MOESM4_ESM.xlsx-Pathway_database-Unnamed_1314
Caption: we queried the induced DE genes in the MSigDB database32. Nine of the top 1**5**  Supplementary table 5
Genes (10): UPK2 P2RY1 RICTOR TSG101 SELENOS SMARCC2 TRAK1 NT5C STX4 TRPV5

Column: 41598_2018_25357_MOESM4_ESM.xlsx-Pathway_database-Unnamed_1315
Caption: we queried the induced DE genes in the MSigDB database32. Nine of the top 1**5**  Supplementary table 5
Genes (10): TSPAN8 UST STX6 RIN1 TRERF1 SMARCD1 TRPV6 P2RY11 NT5C3A SEMA4F

Column: 41598_2018_25357_MOESM4_ESM.xlsx-Pathway_database-Unnamed_1316
Caption: we queried the induced DE genes in the MSigDB database32. Nine of the top 1**5**  Supplementary table 5
Genes (10): TSHR SENP2 STX8 P2RY2 NT5M EMC2 RINT1 VAMP1 SMARCD2 TRIB3

Column: 41598_2018_25357_MOESM4_ESM.xlsx-Pathway_database-Unnamed_1317
Caption: we queried the induced DE genes in the MSigDB database32. Nine of the top 1**5**  Supplementary table 5
Genes (10): RIPK1 VAMP2 TSPAN1 NTSR1 TRIM22 SERINC1 P2RY4 TTN STYK1 SMARCD3

Column: 41598_2018_25357_MOESM4_ESM.xlsx-Pathway_database-Unnamed_1318
Caption: we queried the induced DE genes in the MSigDB database32. Nine of the top 1**5**  Supplementary table 5
Genes (10): VAMP3 SMARCE1 NUCB1 TUBD1 TSPAN12 SVIL RIPK2 SERINC3 P2RY6 TRIM24

Column: 41598_2018_25357_MOESM4_ESM.xlsx-Pathway_database-Unnamed_1319
Caption: we queried the induced DE genes in the MSigDB database32. Nine of the top 1**5**  Supplementary table 5
Genes (10): TSPAN13 SMC1A NUCB2 VANGL2 TUBE1 RIPK3 SGCA PAG1 TRIM27 SYK

Column: 41598_2018_25357_MOESM4_ESM.xlsx-Pathway_database-Unnamed_1320
Caption: we queried the induced DE genes in the MSigDB database32. Nine of the top 1**5**  Supplementary table 5
Genes (10): SGCB NUDT21 SYNGR1 VAT1 TUBG1 TRIM28 PAK1 SMG1 RIT1 TSPAN15

Column: 41598_2018_25357_MOESM4_ESM.xlsx-Pathway_database-Unnamed_1321
Caption: we queried the induced DE genes in the MSigDB database32. Nine of the top 1**5**  Supplementary table 5
Genes (10): SMG5 TUBGCP3 NUFIP2 TRIM32 SYNGR2 RIT2 PALM SGCD TSPAN16 VDAC1

Column: 41598_2018_25357_MOESM4_ESM.xlsx-Pathway_database-Unnamed_1322
Caption: we queried the induced DE genes in the MSigDB database32. Nine of the top 1**5**  Supplementary table 5
Genes (10): RND2 SYNGR3 TRIP13 TSPAN2 NUP54 SGCE VIPR1 PARD3 SMG6 TUBGCP4

Column: 41598_2018_25357_MOESM4_ESM.xlsx-Pathway_database-Unnamed_1323
Caption: we queried the induced DE genes in the MSigDB database32. Nine of the top 1**5**  Supplementary table 5
Genes (10): PARD6A TSPAN3 TUBGCP5 SMG7 NUTF2 VIPR2 TRIP4 SGCG SYPL1 RNF14

Column: 41598_2018_25357_MOESM4_ESM.xlsx-Pathway_database-Unnamed_1324
Caption: we queried the induced DE genes in the MSigDB database32. Nine of the top 1**5**  Supplementary table 5
Genes (10): TUBGCP6 SYTL1 SMNDC1 TSPAN31 PARD6B TRNAU1AP NXF2 VSIG2 SGMS1 ROCK1

Column: 41598_2018_25357_MOESM4_ESM.xlsx-Pathway_database-Unnamed_1325
Caption: we queried the induced DE genes in the MSigDB database32. Nine of the top 1**5**  Supplementary table 5
Genes (10): ROPN1B TSPAN4 TUFM TRRAP SYTL2 SGMS2 SMUG1 NXF3 WFS1 PARP1

Column: 41598_2018_25357_MOESM4_ESM.xlsx-Pathway_database-Unnamed_1326
Caption: we queried the induced DE genes in the MSigDB database32. Nine of the top 1**5**  Supplementary table 5
Genes (9): TSPAN7 PCDH1 SMURF1 SHH ROR1 TSC2 XCR1 TUSC3 SYTL4

Column: 41598_2018_25357_MOESM4_ESM.xlsx-Pathway_database-Unnamed_1327
Caption: we queried the induced DE genes in the MSigDB database32. Nine of the top 1**5**  Supplementary table 5
Genes (10): PCDH11X SMURF2 SHROOM2 TSPAN9 TXNDC5 TSN TAAR5 NXT1 XK ROR2

Column: 41598_2018_25357_MOESM4_ESM.xlsx-Pathway_database-Unnamed_1328
Caption: we queried the induced DE genes in the MSigDB database32. Nine of the top 1**5**  Supplementary table 5
Genes (10): ROS1 PCDH12 SNAI2 TTYH1 XPO7 SHROOM3 TSPYL2 OAS1 TXNRD2 TACR1

Column: 41598_2018_25357_MOESM4_ESM.xlsx-Pathway_database-Unnamed_1329
Caption: we queried the induced DE genes in the MSigDB database32. Nine of the top 1**5**  Supplementary table 5
Genes (10): TYRO3 OASL XPR1 TTF2 SNAPC2 SIGLEC6 PCDH7 TYR RPL17 TACR2

Column: 41598_2018_25357_MOESM4_ESM.xlsx-Pathway_database-Unnamed_1330
Caption: we queried the induced DE genes in the MSigDB database32. Nine of the top 1**5**  Supplementary table 5
Genes (10): OAT SIGLEC7 UBQLN4 YKT6 TYROBP PCDH8 RPS27 SNAPC3 TTN TACR3

Column: 41598_2018_25357_MOESM4_ESM.xlsx-Pathway_database-Unnamed_1331
Caption: we queried the induced DE genes in the MSigDB database32. Nine of the top 1**5**  Supplementary table 5
Genes (10): ZYX SIGLEC8 UCP3 TACSTD2 SNAPC4 TUB RPS6KA1 UPK1A PCDHA1 OCA2

Column: 41598_2018_25357_MOESM4_ESM.xlsx-Pathway_database-Unnamed_1332
Caption: we queried the induced DE genes in the MSigDB database32. Nine of the top 1**5**  Supplementary table 5
Genes (9): SNAPC5 TAS2R16 SIGMAR1 RPS6KA2 PCDHA10 UGGT1 OCRL TUBG1 UPK2

Column: 41598_2018_25357_MOESM4_ESM.xlsx-Pathway_database-Unnamed_1333
Caption: we queried the induced DE genes in the MSigDB database32. Nine of the top 1**5**  Supplementary table 5
Genes (9): UST UGGT2 RPS6KA3 PCDHA11 SNF8 TBXA2R SIRPB1 OGDH TWIST2

Column: 41598_2018_25357_MOESM4_ESM.xlsx-Pathway_database-Unnamed_1334
Caption: we queried the induced DE genes in the MSigDB database32. Nine of the top 1**5**  Supplementary table 5
Genes (9): SNRK VAMP1 TCIRG1 TXNL4A PCDHA2 UGT1A4 RPS6KA4 OGN SIT1

Column: 41598_2018_25357_MOESM4_ESM.xlsx-Pathway_database-Unnamed_1335
Caption: we queried the induced DE genes in the MSigDB database32. Nine of the top 1**5**  Supplementary table 5
Genes (9): RPS6KA5 PCDHA3 CRIPTO UGT2B28 SLC10A1 U2AF1 SNRNP200 VAMP2 OGT

Column: 41598_2018_25357_MOESM4_ESM.xlsx-Pathway_database-Unnamed_1336
Caption: we queried the induced DE genes in the MSigDB database32. Nine of the top 1**5**  Supplementary table 5
Genes (9): U2AF2 PCDHA4 TEK VAMP3 UNC119 OLA1 RPS6KA6 SNRNP40 SLC10A2

Column: 41598_2018_25357_MOESM4_ESM.xlsx-Pathway_database-Unnamed_1337
Caption: we queried the induced DE genes in the MSigDB database32. Nine of the top 1**5**  Supplementary table 5
Genes (9): OPA1 SNRNP70 TFRC UNC13B SLC11A1 UBA3 RPS6KB1 PCDHA5 VANGL2

Column: 41598_2018_25357_MOESM4_ESM.xlsx-Pathway_database-Unnamed_1338
Caption: we queried the induced DE genes in the MSigDB database32. Nine of the top 1**5**  Supplementary table 5
Genes (9): SLC11A2 TGFBR1 UBE2I RPS6KB2 PCDHA6 VAT1 SNRPA1 UPK1A OPALIN

Column: 41598_2018_25357_MOESM4_ESM.xlsx-Pathway_database-Unnamed_1339
Caption: we queried the induced DE genes in the MSigDB database32. Nine of the top 1**5**  Supplementary table 5
Genes (9): SLC12A2 TGM3 OPRM1 UQCRB PCDHA7 SNRPB UBE2N RPS6KC1 VDAC1

Column: 41598_2018_25357_MOESM4_ESM.xlsx-Pathway_database-Unnamed_1340
Caption: we queried the induced DE genes in the MSigDB database32. Nine of the top 1**5**  Supplementary table 5
Genes (9): RRAD OPTN SNRPB2 UBE2V1 UQCRC1 THBD PCDHA8 VIPR1 SLC12A3

Column: 41598_2018_25357_MOESM4_ESM.xlsx-Pathway_database-Unnamed_1341
Caption: we queried the induced DE genes in the MSigDB database32. Nine of the top 1**5**  Supplementary table 5
Genes (9): VIPR2 RRAGA ORMDL1 UQCRH PCDHAC1 UBE2V2 SLC12A4 THY1 SNRPC

Column: 41598_2018_25357_MOESM4_ESM.xlsx-Pathway_database-Unnamed_1342
Caption: we queried the induced DE genes in the MSigDB database32. Nine of the top 1**5**  Supplementary table 5
Genes (9): SNRPD1 UBIAD1 PCDHAC2 RRAGB USE1 VSIG2 OSTC SLC12A6 TIE1

Column: 41598_2018_25357_MOESM4_ESM.xlsx-Pathway_database-Unnamed_1343
Caption: we queried the induced DE genes in the MSigDB database32. Nine of the top 1**5**  Supplementary table 5
Genes (9): SLC12A7 RRAGC UBN1 USO1 PCDHB11 SNRPD2 TJP1 WFS1 OTOF

Column: 41598_2018_25357_MOESM4_ESM.xlsx-Pathway_database-Unnamed_1344
Caption: we queried the induced DE genes in the MSigDB database32. Nine of the top 1**5**  Supplementary table 5
Genes (9): SLC12A9 RRAS TLR1 OTUD7B USP33 XCR1 UBP1 SNRPD3 PCDHB12

Column: 41598_2018_25357_MOESM4_ESM.xlsx-Pathway_database-Unnamed_1345
Caption: we queried the induced DE genes in the MSigDB database32. Nine of the top 1**5**  Supplementary table 5
Genes (9): XK RREB1 TLR2 USP4 SLC13A2 SNRPF PCDHB15 OXA1L UBQLN4

Column: 41598_2018_25357_MOESM4_ESM.xlsx-Pathway_database-Unnamed_1346
Caption: we queried the induced DE genes in the MSigDB database32. Nine of the top 1**5**  Supplementary table 5
Genes (8): SNRPG USP5 SLC13A4 TLR3 UBR5 OXCT1 XPO7 RRH

Column: 41598_2018_25357_MOESM4_ESM.xlsx-Pathway_database-Unnamed_1347
Caption: we queried the induced DE genes in the MSigDB database32. Nine of the top 1**5**  Supplementary table 5
Genes (9): OXCT2 XPR1 SNRPN USP6 UBTF SLC14A1 PCDHB2 RSU1 TLR4

Column: 41598_2018_25357_MOESM4_ESM.xlsx-Pathway_database-Unnamed_1348
Caption: we queried the induced DE genes in the MSigDB database32. Nine of the top 1**5**  Supplementary table 5
Genes (9): YKT6 PCDHB3 OXSM UXT SNW1 UHMK1 TLR6 SLC14A2 RTKN

Column: 41598_2018_25357_MOESM4_ESM.xlsx-Pathway_database-Unnamed_1349
Caption: we queried the induced DE genes in the MSigDB database32. Nine of the top 1**5**  Supplementary table 5
Genes (9): ZYX RUNDC3A UHRF2 SLC15A1 PCDHB4 P4HA1 VAMP4 TM4SF1 SOCS1

Column: 41598_2018_25357_MOESM4_ESM.xlsx-Pathway_database-Unnamed_1350
Caption: we queried the induced DE genes in the MSigDB database32. Nine of the top 1**5**  Supplementary table 5
Genes (8): PCDHB6 VAMP8 P4HB SOD1 TM4SF4 SLC15A2 RXFP3 UIMC1
